Paper: PMC10683276
Gene lists read by software from the paper's tables and supplementary files (Rummagene). Names were converted to human gene symbols, whatever the organism studied; row order is not kept.

Column: 40035_2023_386_MOESM1_ESM.docx-0-Antibody
Caption: The whole circRIMS2 sequence was cloned into the pcircRNA-**1**  Additional file 1: Fig. S1. circRIMS2 functions as a miRNA sponge of miR-3968. Fig. S2. METTL3 mediated m6A modification of circRIMS2. Fig. S3. Downstream target validation of miR-3968. Fig. S4. Overexpression of miR-3968 or silencing UBE2K rescues circRIMS2 induced memory impairment and synaptic disorders in vivo. Fig. S5. GluN2B-2 interacted with UBE2K. Fig. S6. Injection of control lentivirus did not affect the learning and memory of WT mice. Fig. S7. METTL3 did not affect the m6A modification of UBE2K and GluN2B. Fig. S8. Silencing METTL3 reversed the m6A level of circRIMS2 in APP/PS1 mice. Table S1. List of the primary and secondary antibodies. Table S2. The dysregulated circRNAs in the hippocampus of 4-month-old APP/PS1 mice. Table S3. The dysregulated miRNAs in the hippocampus of 4-month-old APP/PS1 mice. Table S4. The predicted circRNA/miRNA ceRNA pairs by miRanda. Table S5. The predicted targets of miR-3968
Genes (16): ALKBH5, DLG4, GAPDH, GRIA1, GRIA2, GRIN2A, GRIN2B, IGF2BP1, METTL3, RNF138, RNF168, RNF2, SYN1, SYP, UBE2K, YTHDC1

Column: 40035_2023_386_MOESM1_ESM.docx-1-Gene
Genes (102): ACVR1B, ADAMTS17, ADGRB3, AGTPBP1, ANK2, ARHGAP32, ARHGAP42, ARHGAP5, CAMSAP1, CCNL2, CDH18, CDK17, CEPT1, CLEC16A, CNOT1, CPA6, CSMD1, CTNND2, DMXL1, DNAJC13, DPP6, DUSP12, EP300, EPB41L1, FAM193A, FAM78B, FCHO2, FIG4, FUT8, GABBR1, GARNL3, GNAI1, GNPTAB, GPR161, HBS1L, HEATR3, INPP4B, IQCE, IQSEC1, ITGA8, KANSL1L, KCNQ5, KIF21A, KMT2C, LAMP2, LRBA, LRP6, LRP8, MAGI2, MAP2K1, MAP2K5, MAP4, MBOAT2, MLIP, MLLT10, MYO9A, NDST3, NEBL, PCNX2, PDE4D, PDZD8, PEX5L, PHC2, PHF3, PIAS2, PPP2R2C, PPP3CA, PPP6R2, PTBP1, PTPN3, PTPN9, QSER1, RABGAP1, RALGAPA2, RERE, RFX3, RHOT1, RIMS2, RNF149, RSRC2, SCN2A, SCRN1, SIPA1L3, SLC9A9, SMAP2, SMC6, SNX2, SPECC1, STAG1, TCF4, TENM4, TFDP2, TIAM1, TRIP11, TUSC3, TUT4, UBAP1L, UCHL3, USP3, USP9X, ZEB1, ZMIZ1

Column: 40035_2023_386_MOESM1_ESM.docx-4-TargetScan
Genes (213): ADCY9, ADGRV1, AGPAT5, AGTPBP1, AK4, AKR1C4, ANGPT1, ANKRD34C, ANKS4B, AP1G1, APPBP2, AR, ARHGAP18, ARHGAP26, ARID4A, ARL1, ARL5B, ATF7IP, BBS9, C14orf119, C1QTNF7, C1orf141, C2orf66, C3orf70, C6orf89, CA11, CALHM1, CBX6, CCDC50, CCNB1, CD38, CDC5L, CDK2, CDKN2B, CELF5, CEND1, CHD6, CHST1, CLDN10, CLSTN2, CMKLR1, CMTM6, CNTNAP5, COL1A1, CREB5, CYB561D1, CYP4F22, CYSLTR2, DERL3, DFFB, DGKH, DHX30, DIP2C, DLX6, DNAJB12, DNMT3A, EDC3, EIF2B2, EIF4EBP2, ELK4, EMP2, ENO2, EOMES, FAM124A, FAM47E, FLG2, FLRT1, FNDC10, FOXA1, FREM1, GABBR2, GCLM, GDF7, GJA3, GPR37L1, GREM1, GTF2H1, GXYLT1, HCN1, HECA, HRK, HTR2A, IL18R1, IL2RA, IL2RB, INSIG2, IP6K1, IQSEC3, IST1, JUND, KCNJ6, KCTD15, KLHL13, KLHL41, KMT5B, LAMTOR5, LIMK2, LIN7A, LRP3, LRRC3, LYRM4, MAML2, MAPK4, MBD1, MCIDAS, MEGF11, METTL2A, METTL2B, MGAM, MIER2, MINDY3, MLEC, MPDZ, MSR1, MTHFR, MYC, MYNN, MYOZ2, NAA25, NABP1, NDNF, NID1, NOL4L, NOS1AP, NTN1, NUDT7, OGFOD2, OSBP, PALM2AKAP2, PAWR, PAX8, PCK1, PFKFB2, PHKB, PIF1, PIGP, PIN1, PKIA, POLR3G, POU4F1, POU6F1, PPP1R3D, PPP3CC, PRELID3A, PTAFR, QNG1, QTMAN, QTRT2, RAB11FIP2, RAB27B, RAI1, RANBP10, RFFL, RIMS2, RLIM, RPS6KL1, RSBN1L, RYK, SAMD4B, SCN2B, SCYL3, SDR16C5, SEC16A, SF1, SHC3, SIM1, SINHCAF, SLC25A4, SLC27A4, SLC2A14, SLC38A1, SLC5A10, SLC8A1, SMNDC1, SNX17, SOCS3, SP1, SP9, SPATA17, SPRN, SRL, SSR3, ST8SIA4, SYT10, SYTL4, TAF9B, TBXAS1, TIA1, TIMM10B, TLL2, TLR4, TMEM108, TMEM192, TMEM229B, TNKS, TSPAN7, TXNDC5, UBN2, UPB1, USP14, VPS45, XKR7, ZBTB20, ZC3H11D, ZCCHC14, ZFP3, ZNF213, ZNF226, ZNF280D, ZNF324, ZNF324B, ZNF420, ZNF660

Column: 40035_2023_386_MOESM1_ESM.docx-4-miRDB
Genes (87): ADGRD1, ARPC2, BAK1, CAPS2, CASP4, CCDC167, CGAS, CHADL, CLEC7A, CLNS1A, CNIH1, COQ3, DERL2, DOC2B, DUS4L, E2F1, ELL, FBXW8, FRAT2, GABRG1, GAS2L1, GPR82, GPX5, GRIA4, GSX2, IL1RAP, INO80D, KCNA6, KCNN1, KMT5B, KRT86, LRBA, LRP4, LYN, MBNL2, MBNL3, MLST8, MMD, MRPL15, NAALADL2, NCF4, NPHP4, NUFIP2, NXPE2, PARP1, PGM2L1, PHB1, PKDREJ, PLA2G4C, PLAAT1, PLAG1, POFUT2, PPFIA4, PRELID3A, PTPN4, PTPRB, QTRT2, RAB31, RAB43, RBM3, RDH5, SAA4, SAMD4A, SFTPA1, SGPP2, SHC2, SLC29A3, SLITRK6, SMC3, SPHKAP, SRPX, STAM2, TMEM178A, TMEM260, TPRN, TRIM45, TRPM3, TSC22D4, TSPOAP1, TTC23, TTC33, TYW3, WNT16, XPR1, ZBTB24, ZMAT4, ZNF445

Column: 40035_2023_386_MOESM1_ESM.docx-4-microT-CDS
Genes (53): ACER2, ACSM3, CDK8, CHRD, COL16A1, COL27A1, ELF2, FBXL19, GCLC, GET1, GOSR1, GPATCH2, HDDC3, HES7, HIPK1, HSD17B13, HSF5, ITGA7, JRKL, KAZN, KCNC2, KLF7, LOXL1, METTL3, MMS19, NLGN2, NTNG1, PCDHB14, PCTP, PEX11B, RBP4, RCC2, RORA, RPS15A, SLC16A12, SLC30A4, SLC35D4, SLC4A3, SLC6A2, SOWAHA, SP100, SRSF3, SUSD3, TFAP2C, TFAP2E, TMEM67, TRIAP1, TRIM16, TYW2, UQCC1, XPNPEP1, ZDHHC3, ZMAT3

Column: 40035_2023_386_MOESM1_ESM.docx-4-Intersected
Genes (21): ABCG1, DAAM1, EIF5, ESCO2, FOXP2, HEYL, JMY, MIER1, NOS1, PIP5K1A, RASAL2, RC3H1, RICTOR, SELE, SEMA4A, SPOP, TMEM43, TRIM62, TXNDC17, UBE2K, VAPB
